Paper: PMC3217937 (part 17 of 20)
Source: Rummagene, which extracts columns of genes from supplementary tables. Genes are given as human symbols even where the study used another organism, and not in the table's order.

Column: 1756-0500-4-471-S5.XLS-sourceBatch660110-Prostate_cancer_vs_normal_Dhanasekaran_S_M_et_al
Caption: In the total of 7**5**  Additional file 5Table S4. 72 differentially expressed gene sets  Click here for file
Genes (2410): A1CF AADAC AADAT AAMP AAR2 ABCA4 ABCB1 ABCB10 ABCC2 ABCC5 ABCD4 ABCE1 ABCF2 ABCF3 ABHD1 ABHD10 ABHD11 ABHD2 ABI2 ABLIM1 ACACA ACAD9 ACADM ACADSB ACBD3 ACBD4 ACD ACER2 ACHE ACIN1 ACMSD ACO1 ACOT12 ACOT8 ACP5 ACSBG1 ACTG2 ACTMAP ACTN3 ACTR1A ACTR6 ACY1 ACYP2 ADA2 ADAM10 ADAM12 ADAM15 ADAM22 ADAMTS3 ADCY2 ADCY9 ADD2 ADGRE1 ADGRF4 ADGRL2 ADGRL3 ADH5 ADHFE1 ADIPOQ ADIPOR2 ADM ADM5 ADORA1 ADRB1 ADSL ADSS2 AEBP1 AEBP2 AGPS AGT AGXT AGXT2 AHCY AHSP AIG1 AIMP1 AIMP2 AK1 AKAP1 AKAP11 AKAP12 AKAP6 AKR1C3 AKT2 AKT3 AKTIP ALAS2 ALDH1A2 ALDH5A1 ALDH6A1 ALPI ALPK2 ALS2CL AMDHD1 AMMECR1 AMPH AMY1A AMZ1 ANAPC13 ANGPTL1 ANGPTL4 ANKRD13D ANKRD18A ANKRD22 ANKRD40 ANKRD44 ANKRD50 ANKRD52 ANKRD55 ANKRD7 ANKS1A ANO4 ANOS1 ANTXR1 ANXA1 ANXA11 ANXA4 ANXA7 AOC3 AOPEP AP3B2 AP4M1 APBA1 APC APCS API5 APOBEC3A APOC4 APP APPBP2 ARCN1 AREL1 ARFGAP1 ARFRP1 ARG1 ARHGAP32 ARHGAP5 ARHGDIB ARHGEF1 ARHGEF11 ARHGEF16 ARHGEF2 ARHGEF6 ARHGEF7 ARID4A ARID5B ARIH2 ARK2N ARL2BP ARL4C ARMC9 ARMCX3 ARMCX4 ARPC1B ARPC4 ARRB1 ARSD ASAP1 ASB1 ASB12 ASF1B ASGR1 ASNS ASPRV1 ASTN1 ASXL2 ATAD1 ATF2 ATF3 ATF5 ATG14 ATG16L2 ATG2A ATG5 ATG9B ATP11B ATP1A1 ATP2B4 ATP5MC3 ATP5PB ATP5PO ATP6V0A1 ATP6V0B ATP7A ATPSCKMT ATRX ATXN1 ATXN3 AURKB AVPR1A BAG6 BAIAP2L1 BAP1 BAZ2A BBIP1 BBS9 BBX BCCIP BCL2 BCR BDH1 BDH2 BEX3 BIRC2 BIRC3 BKGD BLTP1 BMERB1 BMI1 BMP2K BMP6 BNC1 BNC2 BNIP3L BNIPL BOD1L1 BORCS5 BORCS7 BPHL BRAF BRCA1 BRD7 BRF2 BRPF1 BSPRY BTBD1 BTF3 BTG3 BTN2A1 BTN3A3 BUD23 C11orf71 C12orf56 C14orf119 C18orf21 C19orf53 C1QC C1QTNF6 C1RL C1orf115 C1orf50 C2 C2CD3 C4BPA C5 C6 C6orf120 C6orf89 C7 C9orf85 CA1 CA2 CAB39 CACHD1 CACNA1D CACNA1I CACNA2D2 CACNB3 CALD1 CALM1 CAMK1D CAMK2D CAMSAP1 CAMSAP2 CAMSAP3 CAMTA2 CAPN12 CAPN2 CAPN3 CAPN7 CAPZA1 CAPZA2 CARHSP1 CARNMT1 CARS2 CASP1 CASP3 CASP4 CAVIN1 CBL CBLN1 CBX3 CCDC124 CCDC149 CCDC17 CCDC171 CCDC47 CCDC50 CCDC57 CCDC66 CCDC80 CCDC88B CCDC88C CCL13 CCL2 CCL25 CCL28 CCL3 CCL3L1 CCL4L1 CCN2 CCNA2 CCNC CCND2 CCNG1 CCNL2 CCNO CCR6 CCSER2 CCT4 CD14 CD151 CD163L1 CD302 CD34 CD40 CD44 CD46 CD47 CD48 CD5 CD53 CD59 CD69 CD79A CD79B CDC25B CDC37L1 CDC42EP2 CDCA5 CDCA7 CDH11 CDH8 CDIN1 CDK13 CDK16 CDK4 CDK5R2 CDK5RAP2 CDK6 CDON CDPF1 CEACAM1 CELA3B CELSR2 CENPC CENPE CENPF CENPM CENPU CENPW CEP152 CEP162 CEP350 CEP68 CEP83 CEP85 CEPT1 CERS4 CERS6 CES4A CETP CFAP251 CFAP263 CFAP36 CFLAR CFP CGN CGRRF1 CHAF1B CHD1 CHD2 CHD9 CHI3L2 CHMP2A CHMP2B CHN1 CIAO2A CIAPIN1 CIB1 CIB2 CIITA CIRBP CIRSR CISD1 CISD2 CISD3 CISH CKMT2 CKS2 CLASP2 CLCN4 CLCN6 CLDN18 CLDN23 CLEC16A CLEC3B CLIC1 CLIP1 CLIP4 CLK1 CLK2 CLMN CLN5 CLN8 CLPP CLPTM1 CLPTM1L CLU CMTM4 CMTR1 CNGA1 CNN1 CNNM2 CNOT2 CNOT3 CNOT4 CNOT9 CNRIP1 CNTN1 CNTN3 CNTRL CNTROB COA6 COASY COCH COG1 COG6 COG7 COL15A1 COL17A1 COL1A2 COL2A1 COL6A2 COL9A3 COMMD5 COMMD6 COMP COMT COPB1 COPS8 CORIN CORT COTL1 COX10 COX19 COX5A COX6B1 COX7B COX7C COX8A COXFA4 CPEB2 CPNE1 CPSF1 CPXM2 CR1L CRABP1 CRACD CRADD CREB3L1 CREB3L2 CREBBP CREBRF CRH CRHBP CRHR1 CRISPLD2 CRLF3 CRLS1 CRTAP CRTC3 CRYBA1 CRYZ CS CSE1L CSMD1 CSNK2B CSPG4 CSPG5 CSPP1 CST3 CSTB CTBP1 CTBP2 CTBS CTH CTNNBL1 CTNND1 CTNND2 CTNS CTSB CTSD CTSE CTSG CTSH CTSO CTU2 CUL1 CUL4A CUL5 CUL7 CWF19L2 CX3CR1 CXCR6 CXXC5 CYB5B CYB5D1 CYB5R5 CYBA CYBRD1 CYC1 CYCS CYLD CYP2A6 CYP2B6 CYP3A5 CYP51A1 CYTH2 CZIB DAG1 DAZAP2 DCAF7 DCBLD2 DCP2 DCT DCTN6 DCTPP1 DCUN1D4 DDR2 DDT DDX1 DDX20 DDX28 DDX3Y DDX46 DDX59 DENND11 DENND2B DEPDC1B DFFA DGAT1 DGCR8 DGKA DGKZ DHODH DHRS1 DHRS11 DHRS7 DHRSX DHTKD1 DHX34 DHX38 DHX58 DHX8 DIDO1 DIO1 DIO2 DIO3 DIP2B DIS3 DKK3 DLG1 DLG3 DLGAP5 DLX4 DLX5 DNAAF1 DNAJA1 DNAJC12 DNAJC2 DNAJC4 DNHD1 DNM1L DNPH1 DOCK1 DOCK6 DOCK9 DOLPP1 DORIP1 DPAGT1 DPEP1 DPF2 DPF3 DPM1 DPM2 DPP9 DPYD DPYSL4 DR1 DRAM2 DRAP1 DSCAM DSG2 DSP DST DTL DUSP22 DUSP28 DUSP5 DUSP7 DUT DVL2 DYNC1I2 DYNC1LI2 DZIP1 E2F2 E2F4 EBF3 EBI3 ECE1 ECM2 EDC3 EDC4 EDEM2 EDIL3 EDN3 EDNRA EDNRB EEF1B2 EEF2 EEF2KMT EFCAB14 EFCC1 EFNA5 EFNB3 EFS EGFL6 EGR1 EHD1 EID1 EIF1AY EIF2AK2 EIF2S3 EIF3I EIF3L EIF4A1 ELF2 ELK3 ELN ELOA ELP5 ELP6 EMB EMC10 EMILIN3 EML4 ENAH ENDOU ENG ENPP2 ENY2 EPAS1 EPB41 EPB41L1 EPB41L2 EPB41L4B EPB42 EPHA1 EPHB3 EPOR ERBB2 ERC2 ERCC5 ERGIC1 ERO1A ERVFRD-1 ESD ESYT1 ETS2 ETV5 ETV6 EVI5 EVPL EXOC5 EXOC7 EYA3 EZH2 F10 F2 F2RL2 F8 FAAH FAAP20 FADD FAH FAM114A1 FAM120A FAM131B FAM13B FAM169A FAM177A1 FAM184B FAM193A FAM193B FAM219B FAM234B FAM3B FAM81A FANCD2 FAR1 FASN FASTKD3 FAT1 FATE1 FBLN2 FBN1 FBXL17 FBXO10 FBXO28 FBXO30 FBXO6 FCGR3A FCHSD1 FCRLA FDPS FEM1C FERMT3 FETUB FGB FGF18 FGFR2 FGFR4 FGR FHIT FKBP11 FKBP5 FKBP6 FLACC1 FLI1 FLYWCH2 FMO1 FMO4 FN1 FNBP1 FNDC3A FNDC5 FNIP1 FOSB FOSL2 FOXA3 FOXC1 FOXD1 FOXG1 FOXJ1 FOXK2 FOXN3 FOXO1 FRA10AC1 FRY FRYL FRZB FTCD FXR2 FYB1 FYN FZD1 FZD3 FZD4 FZD7 FZD8 FZR1 GAB1 GABARAP GABARAPL2 GABBR1 GABRB1 GABRE GABRG2 GABRP GAL3ST1 GALE GALNT15 GALNT2 GAREM2 GARIN5A GARRE1 GART GAS1 GAS2 GAS2L3 GASK1B GATA2 GATA4 GATA6 GATAD2A GATM GBP2 GBP3 GCAT GCKR GCN1 GDF10 GDF15 GDI2 GEM GEMIN4 GET1 GET3 GET4 GFER GFPT1 GFUS GGA3 GGCX GIGYF1 GINS1 GJA1 GLG1 GLI3 GLIPR1 GM2A GNB1L GNB2 GNG10 GNG2 GNL1 GNL3 GNPDA1 GNPNAT1 GNS GOLT1A GOLT1B GORASP1 GOSR2 GPAA1 GPATCH8 GPC6 GPD1L GPI GPM6B GPNMB GPR137 GPR146 GPR162 GPR19 GPS1 GPSM2 GPT GRAMD1B GRB7 GRIP1 GRIPAP1 GRK2 GRTP1 GSDMB GSE1 GSK3B GSTA2 GSTM2 GSTM3 GSTM4 GSTM5 GSTP1 GSTZ1 GTF2B GTF2F1 GTF2F2 GTF2I GTPBP1 GTPBP6 GUCA1A GUCY1B1 GUK1 GULP1 GUSB GYG1 GYPB H1-10 H2AC6 H2AZ2 H2BC21 H2BC5 H3-3B H4C3 HACE1 HAL HCAR3 HCFC1 HDAC2 HDAC3 HDAC7 HECTD3 HECW1 HEMGN HEPACAM2 HERPUD2 HFE HGF HIBCH HIF1A HIPK2 HIRA HJURP HLA-A HLA-B HLA-DMB HLA-DPB1 HLA-DQA1 HLA-DQB1 HLA-DRA HLA-DRB1 HLF HMGA1 HMGN2 HMGN3 HMGN4 HNRNPA0 HNRNPA1 HNRNPA3 HNRNPC HNRNPH1 HNRNPH3 HNRNPU HOXA1 HOXA4 HOXB5 HOXD1 HPCA HPN HPRT1 HPS1 HRCT1 HSCB HSD17B3 HSD3B1 HSPB2 HSPB8 HSPBAP1 HTATSF1 HTR2A HYAL1 HYAL2 HYAL3 HYCC2 ICAM3 ICE2 ID1 ID2 ID3 IDH3A IDH3G IDI1 IDO1 IDS IER2 IFI16 IFI27 IFIT2 IFITM1 IFITM2 IFNAR1 IFNGR1 IFT88 IGDCC4 IGF1 IGF1R IGF2 IGFBP3 IGFBP6 IGFBP7 IGSF5 IKZF5 IL15RA IL16 IL17D IL17RA IL1B IL1R2 IL1RAP IL1RN IL2RG IL40 IL4R IL7R ILF3 IMMT IMPA1 IMPDH1 INO80D INPP1 INPP5E INPP5F INPP5K INSL4 INSM1 IPPK IQGAP1 IQSEC3 IRF2 IRF5 IRF7 IRF9 IRGC IRS1 IRX3 ISCA1 ISCU ISG15 ISL1 ISX ITGA10 ITGA2 ITGA8 ITGAV ITGB2 ITGB3BP ITGB4 ITGB5 ITGB8 ITIH1 ITIH2 ITLN1 ITM2A ITM2B ITM2C ITPR3 ITPRIPL2 ITSN1 IYD JADE1 JAG1 JAM3 JAML JPT1 JUND JUP KANK4 KANSL1L KARS1 KAT2B KAT8 KATNB1 KAZN KCMF1 KCNA1 KCNAB1 KCNAB2 KCNMA1 KCTD2 KCTD20 KCTD4 KCTD5 KDELR3 KDM3B KDM4B KDM5A KDM6B KDSR KEL KHK KIF11 KIF12 KIF14 KIF22 KIF23 KIFC1 KISS1 KIZ KLF1 KLF2 KLF4 KLF7 KLF9 KLHL22 KLHL9 KLK13 KLK5 KLK6 KMT2A KNG1 KPNB1 KRR1 KRT5 KRT7 KRT73 KRT74 KRT8 KRTAP13-2 KRTCAP3 KYAT1 LAMA2 LAMA3 LAMA4 LAPTM4A LARP4B LBP LCAT LCK LDAH LDB2 LDHD LEAP2 LGALS14 LGALS3 LGALS3BP LGALS7 LHFPL2 LHFPL6 LHPP LIFR LIG1 LIG3 LIG4 LIM2 LIMD1 LIMK1 LIMS1 LIPA LIPC LIPE LLGL1 LMAN1 LNX1 LOX LPCAT1 LPIN2 LPIN3 LPP LRCH1 LRIG3 LRP1 LRP2 LRP6 LRPPRC LRRC8B LRRFIP1 LRRIQ3 LSM14A LTA4H LTBP2 LTBR LTF LTV1 LUM LYZL6 LZTS1 MACF1 MACROD1 MADD MAF MAFG MAFK MALSU1 MAML1 MAN1A1 MAN1A2 MANEAL MANF MAOA MAOB MAP1B MAP1S MAP3K2 MAP4K2 MAP7 MAPK1 MAPK10 MAPK6 MAPK7 MAPRE2 MARF1 MARK3 MARVELD2 MAST1 MAST3 MAT2A MAZ MBL2 MBNL1 MBNL2 MBOAT2 MBOAT7 MBP MCAM MCCC2 MCF2 MCM4 MCRIP2 MCRS1 MDFIC MDH1 MED10 MED13 MED16 MED21 MED22 MED24 MED28 MED4 MEF2A MEF2C MEIS2 MEN1 MEOX1 MEST MET METAP2 METTL21C METTL22 MFAP1 MFAP3L MFAP4 MFAP5 MFSD1 MGAT3 MGP MGRN1 MICAL3 MIDEAS MIER1 MINK1 MIS18A MKI67 MKLN1 MKS1 MLANA MLIP MLLT10 MLX MLXIPL MMACHC MME MMP1 MMP15 MMP7 MMP9 MOB3C MOBP MOCS1 MORC2 MORC3 MORN1 MOV10 MPC2 MPDU1 MPDZ MPEG1 MPHOSPH8 MPI MPO MPP1 MPPED2 MPV17 MR1 MRC1 MREG MRPL1 MRPL15 MRPL16 MRPL19 MRPL23 MRPL4 MRPS12 MRPS18C MRPS2 MRPS35 MRTFB MRTO4 MS4A6A MSH3 MSH5 MSN MSRB2 MST1 MTA1 MTCL1 MTERF4 MTF1 MTFR1 MTFR1L MTG1 MTHFD2 MTHFSD MTMR6 MTMR7 MTR MTRFR MTTP MUC1 MUTYH MVB12A MVB12B MXD4 MXRA5 MYBL2 MYBPH MYC MYCN MYH10 MYH9 MYL12B MYL6 MYL6B MYL9 MYLK MYO6 MYO7A MYOF MZF1 MZT1 N4BP1 N4BP2L1 NAA25 NACA NAGLU NAGS NAPEPLD NAPG NAT8 NBL1 NCAPH NCK1 NCMAP NCOA3 NDNF NDST1 NDUFA1 NDUFA5 NDUFB5 NDUFS4 NEK4 NEK9 NELL1 NELL2 NEURL4 NF1 NF2 NFASC NFATC2IP NFATC3 NFE2 NFE2L2 NFIX NFKB1 NFKBIA NFS1 NFYB NHLH1 NHLRC3 NHP2 NID1 NID2 NIN NIPAL2 NIT1 NKIRAS2 NLRP2 NME1 NMI NMNAT2 NOL6 NONO NOP2 NPC1L1 NPL NPRL3 NR1D1 NR1D2 NR1H4 NR2C1 NR2C2 NR2F1 NR2F2 NR3C1 NR4A2 NRAP NRCAM NRDC NREP NRK NRP2 NRXN2 NSMAF NSMCE1 NSRP1 NTM NUCKS1 NUDT14 NUDT21 NUF2 NUMB NUP62 NUTF2 NXF3 OAT OAZ2 OCA2 OCIAD2 ODC1 ODF2 ODF2L OGFOD2 OGN OGT OIT3 OLIG2 OMG OPCML OPTN ORAI1 ORC2 OSBP2 OSBPL11 OTUD4 OTULIN OXSM P2RX4 P4HTM PABPN1 PAF1 PAFAH1B3 PAICS PAIP2B PALM PALM2AKAP2 PAM PAPOLA PAPPA PAPPA2 PARL PARP14 PARS2 PARVA PATL1 PAX1 PAX6 PAX8 PBRM1 PCBD1 PCBP1 PCDHB2 PCGF5 PCLAF PCMTD1 PCNX4 PCP4 PCSK1 PCSK2 PCYOX1 PCYT2 PDCD5 PDCD6IP PDE12 PDE1B PDE4B PDE4D PDE4DIP PDE6A PDE6D PDE6G PDE8B PDGFRA PDGFRL PDIA4 PDIA5 PDPN PDS5A PDS5B PEA15 PEF1 PELI1 PELO PET117 PEX12 PFDN5 PFDN6 PFKFB1 PFN1 PGA3 PGBD2 PGF PGK1 PGRMC1 PHACTR2 PHF7 PHLDB2 PHLPP1 PHYHIP PI4KB PIAS2 PICALM PID1 PIEZO1 PIGB PIGK PIGN PIK3AP1 PIK3CG PIK3R1 PIK3R2 PILRA PIM1 PIPOX PIR PITPNC1 PITX2 PJA2 PKD2 PKLR PKN2 PLA2G12B PLAC1 PLAGL1 PLCB4 PLCL1 PLD6 PLEKHB2 PLEKHG5 PLEKHH2 PLEKHH3 PLG PLGLB1 PLGLB2 PLIN1 PLN PLOD3 PLP2 PLPBP PLPP3 PLXNA2 PLXNB3 PLXNC1 PMEL PMM1 PMM2 PMP22 PNISR PNMA8B PNN PNPLA4 PNPO POFUT4 POLA2 POLB POLD1 POLD2 POLR1H POLR2B POLR2J POLR2K POM121 POMT1 POP7 POPDC2 POPDC3 POU2F1 PPARGC1A PPBP PPFIBP2 PPIF PPIG PPIP5K1 PPM1F PPM1H PPM1J PPP1R12A PPP1R12B PPP1R2 PPP1R3E PPP2CA PPP2CB PPP2R2C PPP2R3A PPP2R5A PPP2R5E PPP3CA PPP3R2 PPP4R3B PPP5C PPWD1 PRAG1 PRC1 PRCC PRDM2 PRDX4 PRELP PREP PREPL PRG2 PRIM1 PRKACA PRKAG2 PRKAR1B PRKAR2B PRKCA PRKCB PRKCD PRKCSH PRKD1 PRL PRMT2 PRMT2IP PRND PROCR PROZ PRPF38B PRPF40A PRPF6 PRPF8 PRPSAP1 PRR4 PRR5 PRRC2C PRRG4 PRSS1 PRSS23 PRSS37 PRSS8 PRUNE2 PSEN2 PSG1 PSG4 PSG5 PSIP1 PSMA1 PSMA2 PSMA4 PSMA5 PSMA6 PSMA7 PSMB1 PSMB6 PSMB7 PSMB8 PSMC6 PSMD6 PSMF1 PTBP1 PTBP2 PTCD3 PTGER4 PTGIS PTGS2 PTP4A3 PTPN11 PTPN12 PTPN18 PTPN3 PTPN9 PTPRA PTPRB PTPRC PTPRN2 PTPRR PUM2 PURA PURB PUS7 PVALB PVR PWP2 PXK PYGO2 PYROXD2 QSOX1 R3HDM1 RAB11A RAB1A RAB23 RAB24 RAB25 RAB2A RAB31 RAB34 RAB36 RAB3A RAB3GAP2 RAB3IL1 RAB40C RAB4A RAB5A RAB6A RAB8B RAC2 RAC3 RAD18 RAD50 RALGAPA1 RALGAPA2 RANBP2 RANGAP1 RAP1A RAP1B RAP1GAP RAP2A RAPGEF2 RARRES1 RARRES2 RARS2 RASAL2 RBAK RBBP8 RBFOX2 RBM10 RBM25 RBM27 RBM43 RBM5 RBMS1 RBMS2 RBP4 RBP5 RBPMS RCAN2 RCAN3 RCC1 RCCD1 RCL1 RCN2 RCVRN RDH11 RDX RECK REG1A RELN REN RERG RET RFLNA RFX2 RFXAP RGPD4 RGS5 RHAG RHBDD2 RHBDF1 RHOA RHOB RHOG RHOJ RHOXF2B RHPN2 RILPL2 RIOX2 RIT2 RITA1 RMND5A RNASE1 RNASEH2B RND3 RNF13 RNF14 RNF141 RNF168 RNF187 RNF2 RNF207 RNF32 RNFT2 RNPC3 RNPEP ROBO3 ROCK2 ROPN1L RPA1 RPA2 RPIA RPL15 RPL21 RPL27 RPL31 RPL35A RPL36AL RPL5 RPL6 RPL7A RPP21 RPRD1A RPRD1B RPS13 RPS16 RPS23 RPS25 RPS27A RPS28 RPS5 RPS6KA2 RPS6KA3 RPS6KA4 RPS6KB2 RRAD RRAGD RRBP1 RRM2 RSF1 RSPRY1 RSU1 RTKN RTN4R RUBCNL RUFY3 RUNX2 RYBP RYK RYR2 S100A11 S100A3 SAA1 SAC3D1 SACK1H SACS SAG SALL2 SAMSN1 SAP30L SAPCD1 SARS2 SAV1 SAXO1 SBF2 SBK1 SBNO2 SCAF11 SCAMP4 SCAP SCARA5 SCFD1 SCFD2 SCN3B SCRN1 SCUBE2 SDCBP SDHA SDHB SDS SEC14L1 SEC22B SEC23A SEC24A SEC62 SEL1L3 SELE SELENOP SELL SEMA3D SEMA3F SEMA5A SEMA6C SEMA7A SERINC1 SERINC3 SERPINA1 SERPINA3 SERPINA5 SERPINA6 SERPINB1 SERPINB2 SERPINB6 SERPIND1 SERPINE1 SERPINE2 SERPING1 SERTAD2 SET SETD1A SETD3 SF1 SF3B2 SF3B4 SF3B6 SFMBT1 SFMBT2 SFTPC SFXN1 SGCA SGCB SGCD SGK1 SH2B1 SH3GLB1 SH3TC2 SHARPIN SHB SHC3 SHCBP1 SHISAL1 SHMT2 SHQ1 SIK2 SIPA1L1 SIRT3 SKIC3 SLAIN2 SLAMF8 SLC12A7 SLC15A2 SLC16A10 SLC17A2 SLC17A3 SLC19A1 SLC20A1 SLC22A23 SLC22A25 SLC25A22 SLC25A25 SLC25A37 SLC25A47 SLC26A6 SLC2A1 SLC2A2 SLC2A3 SLC35A1 SLC35B1 SLC39A13 SLC39A7 SLC43A3 SLC46A1 SLC4A1 SLC4A2 SLC5A6 SLC5A9 SLC6A1 SLC6A2 SLC7A1 SLC7A5 SLC7A7 SLC9A5 SLC9A7 SLF2 SLITRK2 SLMAP SLN SLX1B SMAD2 SMAD4 SMARCA2 SMARCB1 SMARCC2 SMG7 SMN2 SMNDC1 SMOX SMTN SMTNL2 SNAI1 SNAI2 SNCA SNCG SND1 SNRNP27 SNRPA1 SNRPB2 SNRPD1 SNRPN SNTA1 SNTB1 SNTB2 SNW1 SNX13 SNX14 SNX19 SNX8 SOBP SOCS1 SOCS5 SOCS6 SOD1 SOD2 SOD3 SON SORBS2 SORBS3 SORL1 SOS1 SOS2 SOX12 SOX17 SP1 SP100 SPAG11A SPAG8 SPAG9 SPARCL1 SPART SPATA20 SPATA2L SPATA6 SPCS3 SPI1 SPIB SPICE1 SPINK2 SPOCK1 SPOCK2 SPOP SPOPL SPRR4 SPRY2 SPRYD4 SPTAN1 SPTBN1 SPTLC1 SPTSSA SREBF2 SRGN SRI SRM SRP72 SRPK1 SRPRB SRSF11 SRSF4 SRSF5 SRSF8 SSB SSR3 SST SSX3 SSX4B ST13 ST14 ST3GAL2 ST3GAL6 ST7L ST8SIA1 STAC STARD10 STARD13 STARD3 STAT1 STAT5B STAU2 STBD1 STC2 STEAP1 STIP1 STK11 STK25 STK3 STK38 STK38L STK4 STOM STON1 STRADA STRIP2 STS STX17 STX3 STX7 STXBP3 SUB1 SUCLG2 SUGCT SULT1C2 SUMO3 SUPT20H SURF1 SVIL SYMPK SYN1 SYNGR1 SYNGR3 SYNPO2 SYNPO2L TAC1 TACC1 TACSTD2 TAF1C TAF1D TAF7 TAF9 TAF9B TAGLN TAGLN3 TAL1 TAOK1 TARDBP TARP TBC1D16 TBC1D25 TBC1D5 TBCA TBCB TBL1X TBL2 TBX4 TBXA2R TBXAS1 TCEA1 TCEAL1 TCEAL4 TCF12 TCF4 TCF7L1 TCF7L2 TCP10L TDO2 TDRD3 TEAD1 TEAD3 TENT4A TENT5A TEPSIN TET2 TFAP2B TFCP2 TFDP1 TFPI TFPI2 TFRC TGFB1I1 TGFB2 TGFB3 TGFBR1 TGFBR2 TGFBR3 TGFBRAP1 TGM3 TH THBS1 THG1L THPO THRA THTPA TIA1 TIAL1 TICAM1 TIE1 TIMCC TIMD4 TIMM21 TIMP2 TIMP3 TINCR TIPE1 TJP2 TK1 TKT TLE3 TLK1 TLR3 TM4SF1 TM4SF4 TM4SF5 TM9SF2 TMBIM6 TMCO4 TMED10 TMED4 TMED7 TMEM107 TMEM108 TMEM120A TMEM126B TMEM138 TMEM143 TMEM158 TMEM170A TMEM234 TMEM242 TMEM245 TMEM248 TMEM258 TMEM40 TMEM47 TMEM50B TMEM54 TMEM65 TMEM86A TMF1 TMOD1 TMOD3 TMSB4X TMT1A TMX4 TNC TNFAIP2 TNFAIP3 TNFRSF10B TNFRSF25 TNFRSF8 TNNT2 TNNT3 TNRC18 TNRC6B TNS3 TOMM34 TOMM40 TOMM40L TOP2A TOR1AIP1 TOX4 TP53I11 TPBG TPD52L2 TPM1 TPM2 TPMT TPR TPRKB TPRN TPX2 TRA2B TRAF2 TRAF4 TRAF5 TRAK2 TRAM1 TRANK1 TRAP1 TRAPPC10 TRAPPC13 TREML1 TREML2 TRIM10 TRIM11 TRIM13 TRIM2 TRIM27 TRIM28 TRIM38 TRIM44 TRIM58 TRIM69 TRIP12 TRIP6 TRMT2A TRMT44 TROAP TRPV2 TSC2 TSC22D4 TSFM TSLIG3B TSPAN11 TSPAN32 TSPAN4 TSPAN8 TSPO TTC1 TTC22 TTC3 TTC5 TTLL12 TTYH3 TUBB1 TUBG1 TUBG2 TULP4 TWF1 TXK TXNDC9 TXNRD2 TYR U2SURP UAP1 UBA7 UBAC2 UBASH3B UBE2A UBE2B UBE2C UBE2D3 UBE2M UBE2U UBE2V2 UBE3A UBE3B UBL4A UBR3 UBXN11 UBXN2A UCK2 UFL1 UFM1 UGGT1 UGP2 UMPS UNC5C UQCC6 UQCRB UROS USO1 USP12 USP13 USP31 USP4 USP42 USP7 USP8 USP9X UST UTP15 VAMP2 VANGL1 VARS1 VASH1 VAV2 VCAM1 VCL VDR VEGFA VEZF1 VGLL4 VHL VIM VIRMA VMP1 VPS72 VRK2 VSNL1 VTN VWA3B VWA8 WASHC1 WDCP WDFY3 WDR26 WDR31 WDR33 WDR36 WDR45B WDR55 WDR6 WDR7 WDR90 WEE1 WFDC2 WFS1 WHRN WIPI2 WNT5A WRAP73 WSB1 WWC1 WWP2 XPA XPNPEP2 XPR1 XRCC1 XRCC4 XRCC5 XRCC6 XRN1 XRN2 XRRA1 YAP1 YDJC YIF1A YRDC YTHDC1 YTHDF2 YWHAH YWHAZ YY1AP1 ZACN ZBTB1 ZBTB14 ZBTB17 ZBTB18 ZBTB32 ZBTB39 ZBTB4 ZBTB7A ZC3H13 ZC3H14 ZC4H2 ZCCHC7 ZDHHC5 ZEB1 ZER1 ZFAND5 ZFP36 ZFP36L2 ZFP90 ZFX ZMAT3 ZMYND11 ZMYND8 ZNF148 ZNF174 ZNF202 ZNF226 ZNF248 ZNF268 ZNF28 ZNF281 ZNF282 ZNF286A ZNF3 ZNF324 ZNF345 ZNF358 ZNF407 ZNF440 ZNF488 ZNF500 ZNF503 ZNF507 ZNF513 ZNF516 ZNF518A ZNF532 ZNF551 ZNF552 ZNF562 ZNF629 ZNF704 ZNF706 ZNF76 ZNF790 ZNF800 ZNF814 ZNRD2 ZSCAN22 ZSCAN25 ZSCAN26 ZSWIM3

Column: 1756-0500-4-471-S5.XLS-sourceBatch660110-Prostate_cancer_metastatis_vs_no_Dhanasekaran_S_M_et_al
Caption: In the total of 7**5**  Additional file 5Table S4. 72 differentially expressed gene sets  Click here for file
Genes (1840): AADACL2 AADAT ABCA4 ABCB1 ABCB10 ABCB5 ABCC2 ABCC5 ABCD4 ABCF3 ABHD1 ABHD2 ABHD5 ABI2 ACAD9 ACAP3 ACBD4 ACIN1 ACOT12 ACOT8 ACOX1 ACRBP ACSBG1 ACSM3 ACTG2 ACTMAP ACTR1A ADAM10 ADAM12 ADAM15 ADAM22 ADAMTS6 ADAMTSL5 ADCY1 ADCY9 ADD2 ADGRE1 ADGRF4 ADGRL2 ADGRL3 ADGRL4 ADH6 ADHFE1 ADIPOR2 ADM ADM5 ADORA1 ADPRM ADRB1 ADSL AGO2 AGPAT5 AGT AGTR1 AGXT2 AHCY AHSP AIG1 AIMP1 AIMP2 AK1 AKAP13 AKAP6 AKT2 AKT3 AKTIP ALAS2 ALDH18A1 ALDH1L2 ALS2CL AMDHD1 AMMECR1 AMPD2 AMPH AMT ANAPC13 ANGPTL4 ANKH ANKRD13D ANKRD17 ANKRD22 ANKRD55 ANKRD7 ANKS1A ANP32B ANTXR1 ANXA1 ANXA11 ANXA4 ANXA7 AOC3 AP3B2 AP4M1 APBB2 APCS APLP2 APOBEC3A APOC4 APP APPBP2 APRT ARCN1 ARF1 ARF3 ARFGAP1 ARGLU1 ARHGAP17 ARHGAP9 ARHGEF18 ARHGEF7 ARID3A ARID5B ARIH2 ARL1 ARMCX3 ARPC1B ARPC5 ARSD ART4 ASB12 ASB9 ASF1B ASGR1 ASMTL ASNS ATAD1 ATAD2B ATF3 ATF5 ATG14 ATG5 ATG9B ATP1B2 ATP2C1 ATP5MC3 ATP5PB ATP5PO ATP6V0A1 ATP6V0C ATP6V1A ATP7A ATXN1 ATXN1L ATXN2 ATXN3 AUH AURKA AURKB AURKC AVEN AVIL B3GNT2 BABAM2 BAG4 BAG6 BAIAP2L1 BBX BCCIP BCL2 BCL2L2 BCL6B BCLAF3 BIN2 BIN3 BIRC2 BIVM BKGD BMI1 BMP2K BNC2 BNIP3L BNIPL BOC BORCS5 BRD7 BRF2 BRWD1 BSPRY BTAF1 BTF3 BTG2 BTG3 BTN3A3 BUD23 C11orf71 C12orf56 C18orf21 C18orf32 C1QTNF6 C1RL C1orf105 C1orf115 C1orf21 C3AR1 C4BPA C6orf120 CA1 CA11 CA2 CAB39 CACNA2D2 CACUL1 CACYBP CALCRL CALD1 CAMK4 CAMSAP1 CAMSAP3 CAMTA2 CANX CAPN3 CAPZA1 CAPZA2 CARHSP1 CARS2 CASP1 CASP7 CAVIN1 CBR4 CBX3 CCDC124 CCDC127 CCDC17 CCDC171 CCDC186 CCDC43 CCDC47 CCDC50 CCDC80 CCDC88C CCL13 CCL2 CCL25 CCL28 CCL4L1 CCN1 CCN2 CCNC CCND2 CCNG2 CCNO CCNY CCSER2 CCT4 CD14 CD24 CD302 CD36 CD3D CD3G CD4 CD44 CD46 CD5 CD53 CD59 CD69 CD79B CD86 CD8B CD9 CDC25B CDC42BPB CDC50B CDC6 CDCA5 CDCA7 CDH1 CDH11 CDK16 CDK18 CDK5R2 CDK6 CDKL5 CDKN2D CDKN3 CDON CDPF1 CENPC CENPF CENPM CENPU CEP162 CEP85 CERS4 CERS6 CES2 CETN1 CETP CFAP251 CFAP263 CFAP36 CFHR3 CFLAR CFP CGRRF1 CHAF1B CHEK1 CHI3L2 CHMP1A CIB2 CIRBP CISH CITED1 CKAP5 CLCN3 CLCN4 CLDN18 CLDN23 CLEC16A CLIP1 CLK2 CLMN CLPP CLTC CLU CMTM7 CNIH1 CNIH4 CNN1 CNNM2 CNP CNRIP1 CNTN1 CNTN3 COASY COG1 COL15A1 COL18A1 COL1A2 COL2A1 COL7A1 COL9A3 COLEC12 COMMD5 COMT COPA COPB1 COPB2 COPS8 CORT COX18 COX19 COX8A CPEB2 CPSF1 CPSF6 CPXM2 CRABP1 CRADD CRB1 CREB3L1 CREBBP CRHBP CRHR1 CRISP2 CRISPLD2 CRTAP CRTC3 CSK CSNK1E CSNK2B CSRP2 CST3 CSTB CTBP1 CTBP2 CTNNB1 CTNND1 CTNS CTSG CTSH CTSO CTU2 CUL1 CUL4A CUL7 CXADR CXCR6 CYB5A CYB5B CYB5R5 CYBRD1 CYC1 CYFIP1 CYGB CYLD CYP1A1 CYP2A6 CYP3A7 CYP4F12 CYP51A1 DAP DAZAP2 DBT DCAF10 DCAF7 DCP1A DCT DCTN1 DCUN1D4 DDB2 DDR2 DDX1 DDX11 DDX19A DDX3Y DDX5 DDX59 DECR1 DFFA DGAT1 DGKQ DGKZ DHCR24 DHRS11 DHRS12 DHTKD1 DHX34 DHX38 DHX8 DIDO1 DIO2 DIO3 DIS3 DKK3 DLG3 DLX4 DLX5 DMAC1 DMKN DNAAF2 DNAJC2 DNAJC3 DNAJC4 DNALI1 DNM1L DNMBP DOCK2 DOCK6 DOCK7 DOCK8 DPEP1 DPF3 DPM2 DPP9 DPY30 DR1 DRAM2 DRAP1 DSEL DSG2 DST DSTYK DTL DTX4 DUSP28 DVL2 DVL3 DYNC1I2 DYNC1LI2 DYNLT3 DYRK3 E2F1 E2F4 E2F8 EBF3 EBI3 ECHDC1 ECM2 EDEM2 EDN3 EDNRA EEA1 EEF1AKMT3 EEF2 EFCAB14 EFNB1 EFNB2 EFNB3 EGFL6 EGLN3 EGR1 EID1 EIF1AY EIF3L EIF4A1 ELF4 ELK3 ELN ELOVL7 ELP6 EMB EMC1 EMX1 ENAH ENDOU ENG ENO2 ENOPH1 ENPP1 ENPP2 ENSA ENTPD4 EPB41L2 EPB42 EPHA1 EPHA5 EPOR EPRS1 ERCC3 ERCC5 ERCC6L2 EREG ERGIC1 ERVFRD-1 ESCO2 ESD ESM1 ETNK2 ETS2 EVI5 EVPL EXOSC7 EXTL2 EYA3 EZH2 F10 F2 FAAH FABP5 FAM131B FAM13A FAM13B FAM177A1 FAM184B FAM3B FANCD2 FAR1 FASTKD3 FAT1 FATE1 FBXO10 FBXO28 FBXO3 FBXO30 FBXO33 FBXO6 FBXO9 FBXW2 FCGR2B FCHSD1 FCRLA FDPS FDX1 FECH FEM1C FERMT3 FETUB FGB FGD5 FGF1 FJX1 FKBP2 FKBP6 FLT1 FLYWCH2 FMO4 FMO5 FMOD FNBP1 FNDC3A FOSB FOSL2 FOXC1 FOXG1 FOXJ1 FOXK2 FPR1 FPR2 FRY FRYL FRZB FTCD FUBP3 FUT4 FXR2 FZD3 FZR1 GAB1 GABARAP GABPB1 GABRG2 GABRP GAL3ST1 GALE GALNT15 GALNT2 GAREM2 GARIN5A GAS2L1 GATA4 GBP2 GCKR GCSH GDF10 GDI2 GEM GET1 GFER GFPT1 GGH GGT7 GIGYF1 GIMAP5 GIPC1 GLI2 GLIPR1L1 GLIS3 GLO1 GLOD4 GLT1D1 GLT8D1 GLUD1 GNAI1 GNAL GNB1 GNG10 GNG2 GNLY GNPNAT1 GOLGB1 GOLM1 GOLPH3 GOLT1A GOLT1B GPAA1 GPCPD1 GPD1 GPD1L GPD2 GPLD1 GPNMB GPR146 GPR162 GPR19 GPS1 GPT GPX3 GPX8 GRAMD1B GRB7 GREM1 GRIA1 GRIPAP1 GRM5 GRSF1 GRTP1 GSDMB GSE1 GSPT2 GSTM2 GSTP1 GTF2A2 GTF2B GTF2I GTPBP2 GTPBP6 GUCA1A GULP1 GYPB H2AX H2AZ2 H2BC5 H6PD HACD1 HACE1 HBEGF HCAR3 HCCS HCFC1 HCFC1R1 HCK HCLS1 HDAC11 HDGFL3 HEMGN HERPUD2 HEXIM1 HGF HHAT HIBADH HIF1A HINT1 HIP1 HJURP HLA-A HLA-B HLA-DOA HLA-DPB1 HLA-DQA1 HLA-DQB1 HLA-DRA HLA-DRB1 HLCS HLF HNRNPA0 HNRNPA1 HNRNPA3 HNRNPD HNRNPH1 HOXA10 HOXB5 HOXD1 HP1BP3 HPCA HPGD HPS1 HPSE HRCT1 HRG HS6ST1 HSCB HSD17B10 HSD17B3 HSD17B8 HSD3B1 HSPB2 HSPBP1 HTT HYAL1 HYAL3 ICE2 ICOSLG ID1 ID2 IDE IDH2 IDH3A IDH3G IDI1 IER2 IFI27 IFIT1 IFNAR1 IFNGR1 IFNGR2 IFT46 IGDCC4 IGF2 IGF2R IGFBP2 IGFBP3 IK IL15RA IL16 IL17D IL1R1 IL40 IMMT IMPACT INA INPP5D INPP5K INSL4 INTS1 INTS6L IPCEF1 IPPK IQGAP1 IQGAP2 IQSEC3 IRGC ISCA1 ISG15 ISX ISYNA1 ITGA8 ITGAV ITGB2 ITGB3BP ITGB8 ITIH2 ITIH3 ITLN1 ITPR1 ITPR2 ITPR3 JADE1 JAG1 JDP2 JPT1 JUNB KAT8 KATNB1 KAZN KBTBD2 KCNA1 KCNAB1 KCNAB2 KCNH2 KCNJ15 KCNJ16 KCNJ2 KCNMA1 KCNQ1 KCNQ2 KCTD2 KCTD3 KCTD5 KDELR3 KDM3B KDM5A KDM6B KIF11 KIF13B KIF21B KIF23 KIF3B KIFC1 KISS1 KLF1 KLF4 KNG1 KRR1 KRT20 KRT5 KRT73 KRT74 KYAT1 L3MBTL4 LAMC1 LANCL1 LAPTM4A LARP4B LATS2 LCAT LCOR LCP1 LGALS3 LGALS7 LGMN LHPP LIM2 LIMK1 LIPC LIPE LMAN1 LMBR1 LMO7 LNX1 LOX LPCAT1 LPCAT4 LPIN1 LPIN2 LPIN3 LRATD1 LRBA LRCH1 LRIG3 LRP1B LRP2 LRPAP1 LRRFIP1 LSM14A LTF LTV1 LUM LURAP1L LY6G6C LYNX1 LYPLA1 LYZL6 LZTS1 MACF1 MACROD1 MADD MAF MAFK MAL MAN1A1 MAN1A2 MAN2C1 MANEAL MAP1B MAP2K1 MAP7 MAP9 MAPK1 MAPK3 MAPK7 MAPK8IP1 MAST1 MAST4 MAZ MBNL1 MBNL2 MBOAT7 MBP MBTPS1 MCEE MCF2 MCL1 MCM3 MCM4 MCRIP2 MCRS1 MDFIC MDH1 MDM2 MEAF6 MECOM MECP2 MED10 MED14 MED16 MED22 MED24 MED4 MEF2A MEIS2 MEN1 MEOX1 MEST METAP1 METAP2 METTL22 MFAP3L MFAP4 MFAP5 MFF MFSD1 MGAT3 MGAT4A MGP MICAL3 MINK1 MIS18A MKI67 MKLN1 MKS1 MLXIPL MMP15 MMP7 MOB4 MORC2 MORC3 MORC4 MORN1 MOSMO MPC2 MPDZ MPEG1 MPO MPP3 MPPED2 MPV17 MRC1 MREG MRPL1 MRPL23 MRPL4 MRPL42 MRPS2 MS4A6A MSH5 MSRB2 MST1 MT1B MTA1 MTDH MTF1 MTFR1L MTHFSD MTMR4 MTMR6 MTREX MTRFR MUC15 MUTYH MVB12B MVP MXD4 MYBL2 MYCN MYD88 MYH10 MYH9 MYL12B MYL6 MYL9 MYLK MYO18A MYO7A MYOF MYPOP MZF1 N4BP1 N4BP2 NAA25 NACA NAGLU NAGS NAP1L1 NAPG NAT8 NAV1 NCAPD3 NCAPH NCBP1 NCK1 NCKIPSD NCMAP NDEL1 NDST1 NDUFA5 NDUFAF8 NECTIN3 NELL1 NEO1 NET1 NF1 NF2 NFASC NFATC2IP NFE2 NFE2L3 NFKBIA NGFR NHLH1 NHLRC3 NIPA2 NIPAL2 NKAIN2 NKG7 NKIRAS2 NMT1 NPC1 NPC1L1 NPEPPS NPIPB15 NPL NPRL3 NR1D1 NR1D2 NR1H4 NR4A2 NR4A3 NRAP NRBF2 NRDC NRIP1 NRXN2 NSMCE1 NSUN7 NT5DC1 NTM NTN4 NUDT13 NUDT21 NUF2 NXPH3 OAT ODC1 ODF2L OGFOD2 OGN OIT3 OLIG2 OMG ORAI1 ORC2 OS9 OSTF1 OXA1L P4HTM PAEP PAK6 PALM2AKAP2 PAM PAPOLA PAPOLG PARL PARS2 PAX6 PAX8 PAXIP1 PBRM1 PCBP1 PCBP2 PCGF5 PCLAF PCM1 PCMTD1 PCNX4 PCP4 PCSK1 PCSK2 PCYOX1 PDCD2 PDCD4 PDCD6IP PDE12 PDE4D PDE6D PDE8B PDK2 PDSS1 PDXDC1 PEBP1 PECAM1 PEG10 PELI1 PELO PEX1 PFDN5 PFDN6 PFKFB1 PFKP PGA3 PGBD2 PGD PGK1 PGM3 PHACTR2 PHB2 PHKG2 PHLDB2 PHYHIP PIAS2 PICALM PIEZO1 PIGB PIGN PIK3CB PIK3R2 PILRA PIM1 PIPOX PIR PISD PITX2 PJA2 PKD2 PKLR PKN2 PLA2G12A PLAC1 PLAC8 PLAT PLCB2 PLCB4 PLCL1 PLEKHA1 PLEKHB2 PLEKHF1 PLEKHH1 PLEKHH3 PLGLB1 PLN PLOD3 PLPBP PLPP3 PLS1 PLXNA2 PLXND1 PM20D2 PMEL PML PMM1 PMM2 PNISR PNMA8B PNPLA4 POFUT4 POLA2 POLD1 POLD4 POLR1H POLR2B POLR2J POM121 POMZP3 PPA1 PPARA PPARG PPM1H PPM1K PPP1R12A PPP1R12B PPP1R1A PPP1R2 PPP1R3E PPP2CA PPP2CB PPP2R1A PPP2R2A PPP2R2C PPP2R5A PPP3CA PPP3CB PPP4R1 PPWD1 PPY PRAG1 PRC1 PRDM2 PREPL PRKACB PRKAG2 PRKAR1B PRKCA PRKCB PRKCD PRKCI PRKCZ PRKD1 PRKD2 PRND PROCR PROZ PRPF38B PRPF40A PRPF8 PRR3 PRR5 PRSS1 PRSS8 PRUNE2 PSAP PSEN2 PSG5 PSMA2 PSMA3 PSMA5 PSMA6 PSMB1 PSMB6 PSMB7 PSMD12 PSMD14 PSMD5 PSMF1 PTBP2 PTCD3 PTGDS PTGER3 PTGER4 PTGES PTGS2 PTH1R PTPN11 PTPN12 PTPN9 PTPRC PTPRF PTPRN PUM2 PURA PWWP2A PXN PYGO2 QDPR RAB11A RAB1A RAB23 RAB2A RAB36 RAB3IL1 RAB40C RAB4A RAB5A RAB6A RABGAP1L RAC2 RACK1 RAD23B RAD50 RAD51 RALY RANGAP1 RAP1A RAP1B RAP1GAP RAP2A RAPGEF2 RAPGEF3 RARB RASAL2 RASSF6 RBBP4 RBBP6 RBFOX2 RBL1 RBM10 RBM25 RBM26 RBM3 RBP4 RBP5 RBPJ RCAN2 RCBTB1 RCL1 RCN2 RCOR1 RCVRN REG1A REN RERG RET RFC3 RFLNA RGN RGPD1 RGPD4 RGS5 RHNO1 RHOA RHOXF2B RIOX2 RIT2 RITA1 RND3 RNF13 RNF141 RNF41 RNFT2 ROM1 ROPN1L RP2 RPA2 RPA3 RPIA RPL10A RPL21 RPL31 RPL35A RPL36AL RPL5 RPL6 RPL7A RPRD1B RPS13 RPS14 RPS16 RPS23 RPS25 RPS27A RPS28 RPS6 RPS6KA3 RPS6KA4 RPSA RRP8 RSPRY1 RUNX2 RWDD4 RYBP S100A11 S100A3 S100A8 SAA1 SAC3D1 SAG SALL2 SARS2 SASH1 SAT1 SAYSD1 SBNO2 SCAMP2 SCAMP3 SCAP SCD SCFD2 SCN3B SCRN1 SDHA SEC14L1 SEC16A SEC22B SEC23A SEC23IP SEC24A SEC61B SEC62 SELE SELENOP SEMA5A SEMA6C SEMA7A SERF2 SERINC1 SERINC3 SERPINA1 SERPINA3 SERPINB6 SERPIND1 SERPINE1 SET SETD1A SETD3 SETD4 SETD7 SF1 SF3B4 SFI1 SFMBT1 SFMBT2 SFPQ SFTPC SGCB SGCD SGK1 SGMS1 SH3GL1 SH3GLB1 SH3TC2 SHARPIN SHB SHC3 SHISAL1 SHMT1 SHMT2 SIAH1 SIK2 SIPA1 SIRT5 SIX3 SLAIN2 SLAMF8 SLC11A2 SLC12A5 SLC15A2 SLC16A10 SLC17A1 SLC17A2 SLC17A3 SLC22A25 SLC22A3 SLC25A19 SLC25A22 SLC25A3 SLC25A4 SLC25A46 SLC25A47 SLC25A6 SLC26A6 SLC2A2 SLC2A3 SLC30A5 SLC30A7 SLC30A9 SLC35A1 SLC35A3 SLC38A11 SLC38A2 SLC39A13 SLC39A6 SLC39A7 SLC4A1 SLC4A2 SLC4A4 SLC5A6 SLC5A9 SLC6A1 SLC6A16 SLC6A2 SLC8B1 SLC9A6 SLCO2A1 SLF2 SLITRK2 SLMAP SLN SLX1B SMAD4 SMAD5 SMC6 SMG7 SMN2 SMNDC1 SNAI1 SNAP23 SNAP25 SND1 SNRNP27 SNRPC SNRPN SNTB1 SNTB2 SNX13 SNX14 SNX19 SNX31 SOAT1 SOCS1 SOCS5 SON SORBS2 SORD SOX12 SOX17 SP1 SPAG9 SPARCL1 SPART SPCS3 SPI1 SPICE1 SPINK2 SPOCK2 SPOP SPRR1B SPRR4 SPRY2 SPTA1 SPTBN1 SPTLC1 SPTSSA SRD5A1 SREK1IP1 SRGAP2C SRGN SRI SRM SRP72 SRPK1 SRSF1 SRSF11 SRSF5 SRSF8 SSB SSBP4 SSR1 SSR3 SST SSX3 ST13 ST3GAL2 ST6GALNAC2 ST7L STARD3 STAT1 STAU2 STBD1 STC1 STC2 STEAP2 STIP1 STK10 STK38L STK4 STON1 STRBP STRIP2 STS STXBP3 STXBP6 SUB1 SUGCT SUMO1 SUN1 SVIP SYMPK SYN1 SYNC SYNPO2 SYNPO2L SYPL1 SYT1 TAC1 TACC1 TAOK1 TAP1 TBC1D25 TBC1D8B TBCA TBCB TBX4 TBXA2R TBXAS1 TC2N TCEAL1 TCEAL4 TCF12 TCF4 TCF7 TCF7L2 TCP10L TEAD4 TEFM TENT4A TEPSIN TFF3 TFG TFPI TGFB2 TGIF1 TGOLN2 THBS1 THG1L THY1 TIA1 TICAM1 TIE1 TIMCC TIMD4 TIMP2 TIMP3 TIPE1 TJP2 TLK1 TLR3 TM4SF1 TM4SF4 TM9SF2 TM9SF3 TMBIM6 TMED10 TMED4 TMED7 TMEM108 TMEM115 TMEM117 TMEM120A TMEM143 TMEM184B TMEM204 TMEM230 TMEM232 TMEM234 TMEM258 TMEM263 TMEM40 TMEM41B TMEM47 TMEM50B TMEM54 TMEM87B TMF1 TMOD3 TMSB4X TMT1A TMX4 TNFAIP1 TNFAIP3 TNFAIP6 TNFRSF10B TNFRSF25 TNFRSF8 TNFSF10 TNNI2 TNNT2 TNNT3 TNPO1 TNRC18 TOMM40 TP53BP2 TPD52 TPPP TPR TPX2 TRA2B TRAF1 TRAF2 TRAK2 TRAM1 TRAP1 TRAPPC1 TRAPPC11 TRAPPC13 TREM2 TREML1 TRIM10 TRIM27 TRIM28 TRIM35 TRIP10 TRIP11 TRIP4 TRMT2A TRMT2B TRMT6 TROAP TRPV2 TRUB1 TSC1 TSC2 TSLIG3C TSPAN18 TSPAN8 TSPO TSR2 TTC3 TTL TTYH2 TTYH3 TUBB1 TUBG1 TUBG2 TWF1 TWF2 TXK TYK2 TYMS TYRP1 UAP1 UBE2C UBE2D3 UBE2J1 UBE2U UBE3B UBL4A UBR3 UBTF UCK2 UFD1 UFL1 UFM1 UGDH UGGT1 UGP2 UNC5C UQCC6 UQCRC2 UROS USP10 USP12 USP24 USP4 USP42 USP9X UTP15 UTRN UTS2B UVRAG VAMP2 VANGL1 VASH1 VCAN VCL VEGFA VEZF1 VIM VIRMA VMP1 VPS39 VRK2 VTN WAS WDFY3 WDR26 WDR55 WDR6 WDR83OS WDR90 WFS1 WHAMM WHRN WIPF1 WNT2 WNT4 WRAP73 XBP1 XPA XPC XPNPEP2 XRCC6 XRN1 XRN2 XRRA1 YAP1 YES1 YIF1A YTHDC1 YWHAH YWHAZ ZBTB1 ZBTB32 ZBTB39 ZBTB4 ZBTB45 ZBTB46 ZBTB7A ZC3H11A ZC3H13 ZC3H14 ZC4H2 ZCCHC4 ZEB1 ZER1 ZFHX4 ZFP36 ZFX ZMYM6 ZMYND11 ZMYND8 ZNF133 ZNF148 ZNF165 ZNF174 ZNF175 ZNF177 ZNF184 ZNF202 ZNF211 ZNF24 ZNF28 ZNF286A ZNF345 ZNF350 ZNF358 ZNF385B ZNF397 ZNF449 ZNF488 ZNF513 ZNF517 ZNF518A ZNF558 ZNF565 ZNF629 ZNF652 ZNF662 ZNF701 ZNF706 ZNF76 ZNF829 ZNG1E ZNRD2 ZNRF2 ZNRF3 ZSCAN22 ZSCAN25 ZSWIM3 ZW10 ZXDC
